Gene lists read by software from the paper's tables and supplementary files (Rummagene). Names were converted to human gene symbols, whatever the organism studied; row order is not kept.

Genes (1708): ABCA1, ABCA13, ABCA8, ABCB11, ABCB4, ABHD5, ABI3BP, ABLIM3, ABR, ACAT2, ACBD7, ACHE, ACKR1, ACKR3, ACOT9, ACSBG1, ACSL6, ACSS1, ACTA1, ACTA2, ACTMAP, ACTN1, ACTN4, ACYP1, ACYP2, ADAM19, ADAMTS12, ADAMTS15, ADAMTS16, ADAMTS3, ADAMTS4, ADAMTS6, ADAMTS8, ADAMTS9, ADAT2, ADCY7, ADCY9, ADCYAP1, ADGRL4, ADPRH, ADSS1, AEBP1, AFF2, AGTRAP, AHCYL1, AHDC1, AHNAK, AHNAK2, AJAP1, AJM1, AJUBA, AK5, AKAP13, AKAP14, AKAP19, AKAP6, ALDH1L2, ALG1, ALK, ALKAL2, ALKBH2, ALPK2, ANGPTL4, ANK1, ANK2, ANK3, ANKDD1B, ANKRD18B, ANKRD20A1, ANKRD33B, ANKRD34B, ANKRD42, ANKRD45, ANKRD55, ANKRD63, ANKS1B, ANLN, ANO4, ANP32E, ANTXR2, ANXA1, ANXA3, ANXA4, ANXA5, AOX1, APLP1, APOD, APOE, APOL1, APOL3, APOL6, APOLD1, AQP4, AR, ARHGAP1, ARHGAP10, ARHGAP11A, ARHGAP11B, ARHGAP18, ARHGAP19, ARHGAP24, ARHGAP29, ARHGEF28, ARHGEF37, ARHGEF39, ARL4C, ARRDC3, ARSI, ARSJ, ASAH2B, ASB9, ASF1B, ASPHD1, ASPM, ASRGL1, ASS1, ATAD2, ATAD5, ATF3, ATP1B1, ATP23, ATP6V0D1, ATP6V0E1, ATP6V1H, ATP8B1, ATXN1, AUNIP, AURKA, AURKB, AXL, B2M, B3GALT1, B3GLCT, B3GNT9, B4GALNT3, BACE1, BACH2, BAD, BAIAP2, BATF3, BBOF1, BBOX1, BBS12, BCAR3, BCL11A, BDKRB2, BEND6, BEST1, BHLHE40, BHLHE41, BICD1, BIRC5, BLM, BMAL2, BMP1, BMP5, BMP6, BMPER, BNC2, BOK, BORA, BRCA1, BRCA2, BRD3OS, BRI3, BRINP1, BRIP1, BTBD9, BTRC, BUB1, BUB1B, C11orf68, C14orf93, C18orf54, C21orf58, C3orf52, C5AR1, C5orf34, C6orf52, C8orf34, C8orf88, CA13, CA14, CABCOCO1, CABYR, CACNA1E, CACNA2D1, CACNG5, CADM1, CADM3, CADPS2, CALML4, CAND2, CANX, CAPN1, CARD16, CARMIL1, CASP1, CASP4, CASP7, CASP8, CASQ1, CAV1, CAV2, CAVIN1, CBLN2, CBX2, CCDC14, CCDC149, CCDC15, CCDC150, CCDC160, CCDC18, CCDC184, CCDC59, CCDC61, CCDC77, CCDC80, CCHCR1, CCL2, CCN1, CCN4, CCNA1, CCNA2, CCNB1, CCNB1IP1, CCNB2, CCNB3, CCNE2, CCNF, CCNO, CCS, CD109, CD151, CD274, CD36, CD44, CD63, CDC20, CDC25A, CDC25C, CDC42EP1, CDC45, CDC6, CDC7, CDCA2, CDCA3, CDCA4, CDCA5, CDCA8, CDCP1, CDH4, CDH6, CDH8, CDHR3, CDK1, CDK2, CDK5RAP2, CDKL5, CDKN2B, CDKN2C, CDKN3, CDT1, CDYL2, CEBPD, CELSR1, CEMIP, CENPA, CENPC, CENPE, CENPF, CENPH, CENPI, CENPK, CENPM, CENPN, CENPO, CENPU, CENPV, CENPW, CEP128, CEP135, CEP152, CEP192, CEP41, CEP43, CEP44, CEP55, CEP57L1, CEP70, CEP72, CEP85, CER1, CES3, CFAP144, CFAP184, CFAP57, CFAP61, CFAP74, CFAP77, CGNL1, CGREF1, CHAF1A, CHAF1B, CHAT, CHD5, CHEK1, CHEK2, CHI3L1, CHPT1, CHRNA5, CHRNA9, CHST2, CHST7, CHSY3, CHTF18, CHURC1, CIB1, CIMAP3, CIMIP5, CIP2A, CIT, CITED2, CKAP2, CKAP2L, CKB, CKS1B, CKS2, CLCF1, CLCN4, CLDN1, CLGN, CLIC1, CLIC4, CLIP1, CLSPN, CLSTN2, CLU, CMC2, CMTM5, CNIH3, CNN3, CNR1, CNTN1, CNTNAP2, CNTNAP4, CNTNAP5, CNTRL, CNTROB, COBL, COBLL1, COCH, COL10A1, COL12A1, COL14A1, COL4A1, COL4A2, COL5A1, COL5A2, COL5A3, COL6A1, COL6A2, COL8A2, COMMD9, COQ10B, CORO6, CPAMD8, CPAP, CPEB1, CPT1A, CPXM1, CRABP1, CRB2, CREB3L4, CREBL2, CREBRF, CRIM1, CRYAB, CRYBB1, CRYBG3, CSDC2, CSMD3, CSRNP1, CSRNP3, CSRP1, CTNS, CTPS1, CTSB, CTSL, CTSV, CTXN1, CUBN, CUX2, CX3CL1, CXCL12, CXCL16, CXCR4, CXXC5, CYB561, CYB5D1, CYBRD1, CYP27C1, CYP46A1, CYSTM1, CYTH3, DACT1, DAPK3, DAW1, DBF4, DBF4B, DCAF6, DCDC1, DCP2, DDIAS, DDN, DDR2, DDX11, DENND3, DEPDC1, DEPDC1B, DEPDC4, DEPDC7, DEPP1, DEPTOR, DGKG, DGKI, DHODH, DHRS12, DIAPH3, DIPK1C, DIRAS2, DIRAS3, DKK1, DLGAP5, DLX1, DNA2, DNAAF8, DNAH5, DNAH7, DNAH9, DNMBP, DNMT3B, DOCK3, DOCK5, DONSON, DPP4, DPYD, DRAM1, DRC3, DRD1, DRD4, DSCC1, DSN1, DST, DSTN, DTL, DTWD2, DTX3L, DUSP1, DUSP14, DUSP3, DYNC1H1, DYNC2H1, DYNLRB2, DYRK3, DZIP3, E2F1, E2F2, E2F7, E2F8, ECEL1, ECM1, ECM2, ECRG4, ECT2, EDA2R, EDIL3, EEA1, EEF1B2, EEIG1, EFCAB10, EFCAB6, EFEMP1, EFNA2, EFNB2, EFS, EGFL7, EGLN3, EHD2, EIF2AK3, EIF4E3, ELF1, ELFN2, ELL2, ELN, ELOVL1, ELOVL4, EMC9, EME1, EMILIN3, EML1, EMP1, EMP3, ENAH, ENO3, ENTREP1, EPB41L1, EPB41L3, EPCAM, EPCIP, EPDR1, EPHB4, EPHX2, EPHX4, EPPK1, ERAP1, ERAP2, ERBB2, ERC1, ERCC6L, ERFE, ERI2, ERICH3, ESCO2, ESPL1, ESPN, ESYT2, ETV4, EVA1C, EVC, EVI2A, EXO1, EXPH5, EYA2, EYA4, EZH2, EZR, FABP4, FAHD2A, FAM110A, FAM111B, FAM135B, FAM167A, FAM20C, FAM216B, FAM219A, FAM234B, FAM43B, FAM78B, FAM89A, FANCA, FANCD2, FANCG, FANCI, FANCL, FANCM, FASTKD1, FASTKD5, FAT4, FBLN2, FBLN5, FBN1, FBN2, FBN3, FBXL2, FBXO24, FBXO31, FBXO32, FBXO43, FBXO5, FBXW12, FDFT1, FDPS, FERMT2, FEZ2, FGD5, FGF12, FGFBP2, FGFBP3, FHL2, FHL3, FIGNL1, FILIP1, FILIP1L, FIRRM, FLCN, FLII, FLNA, FLNC, FLRT1, FLRT2, FLT4, FLVCR2, FMN1, FNDC1, FNDC4, FOSL1, FOSL2, FOXC1, FOXC2, FOXD3, FOXM1, FOXP1, FPGT-TNNI3K, FRMD3, FRMD4B, FRMD5, FRMD8, FRS2, FRY, FST, FSTL1, FTCDNL1, FURIN, FUS, FXYD5, FXYD7, FZD4, FZD7, FZD8, G2E3, GABRG1, GADD45B, GALNT12, GALNT15, GALNT17, GALNT4, GALR1, GALT, GAP43, GAS2L1, GAS2L3, GASK1B, GATA3, GBGT1, GBP1, GBP2, GBP3, GBP5, GCAT, GCNT1, GCNT4, GDF6, GDPD5, GEM, GEN1, GFAP, GFPT2, GINS1, GINS2, GINS4, GJA1, GJB2, GLB1L2, GLDN, GLIPR1, GLIPR2, GLIS1, GLRA2, GLRA3, GMNN, GNAQ, GPC1, GPC2, GPCPD1, GPER1, GPR176, GPR22, GPR27, GPR37, GPR63, GPSM2, GRB14, GRIA1, GRIA3, GRID1, GRIK2, GRIN2A, GRIN3A, GRM3, GSC, GSN, GTSE1, GUCY1A1, GUCY1A2, GYG1, H1-0, H1-10, H2AC15, H2AC20, H2AX, H2AZ1, H2BC9, H4C5, H4C9, HASPIN, HAUS4, HAUS8, HBEGF, HCN2, HCN4, HEG1, HELLS, HERC5, HERC6, HES7, HESX1, HEY1, HGF, HGSNAT, HIPK3, HIVEP1, HIVEP2, HIVEP3, HJURP, HKDC1, HLA-C, HLA-E, HMCN2, HMGA1, HMGB1, HMGB2, HMGB3, HMGCR, HMGCS1, HMGN1, HMGN2, HMGXB4, HMMR, HMX1, HNRNPA2B1, HNRNPH1, HNRNPH3, HNRNPU, HOOK1, HOXA10, HOXD3, HOXD4, HPCA, HPCAL4, HRH1, HROB, HS1BP3, HS3ST1, HS3ST3A1, HS6ST2, HSD17B13, HSD17B6, HSPB1, HTRA1, ICA1, ICOSLG, ID1, ID3, IDI1, IDS, IER3, IER5L, IFFO2, IFI35, IFI6, IFIH1, IFIT1, IFIT2, IFIT3, IFT57, IGF1R, IGFBP3, IGSF9, IL11, IL1RAP, IL32, IL33, IL34, IL4R, IL6R, IMMP2L, INAFM1, INCENP, INSIG1, INSYN2A, IQANK1, IQCB1, IQGAP1, IQGAP3, IQSEC3, IRAK2, IRF1, IRS1, IRS2, ISYNA1, ITGA2, ITGA3, ITGA6, ITGB3BP, ITGB5, ITIH5, ITK, ITM2C, ITPKB, ITPKC, ITPR1, ITPR2, ITPRIPL2, ITSN1, IVNS1ABP, JADE2, JAK1, JAK3, JDP2, KANK2, KATNBL1, KAZN, KCNA6, KCNAB1, KCNB1, KCNH1, KCNH7, KCNIP2, KCNJ11, KCNK12, KCNK3, KCNK9, KCNMA1, KCNN1, KCNN3, KCTD21, KCTD4, KIAA0040, KIAA0586, KIAA1671, KIDINS220, KIF11, KIF13B, KIF14, KIF15, KIF17, KIF18A, KIF18B, KIF20A, KIF20B, KIF21A, KIF22, KIF23, KIF24, KIF2C, KIF4A, KIFAP3, KIFC1, KIFC3, KITLG, KLF10, KLF2, KLF4, KLF5, KLHDC8A, KLHL14, KLHL29, KLHL35, KMT5A, KNL1, KNSTRN, KNTC1, KPNA2, KRT80, KSR2, LAMA1, LAMB1, LAMC2, LAMP2, LAMP3, LANCL2, LARP6, LASP1, LATS2, LBH, LCP1, LDB2, LDLRAD4, LDLRAP1, LGALS1, LGI4, LGR5, LHFPL2, LIAT1, LIF, LIG1, LIG3, LIMD2, LIMK2, LIN9, LIPE, LMNA, LMNB1, LMO7, LNPEP, LOX, LOXL1, LOXL2, LPP, LRATD2, LRGUK, LRIG3, LRP10, LRP2, LRR1, LRRC10B, LRRC2, LRRC46, LRRC55, LRRC7, LRRC8A, LRRC8C, LRRC8E, LRRN4CL, LSM5, LSR, LST1, LTBP2, LUM, LY6H, LY96, LYST, MACF1, MACROD2, MAD2L1, MAF, MAMDC2, MAN1A1, MAN1C1, MAOB, MAP1B, MAP1LC3C, MAP3K7CL, MAP4, MAPKAP1, MAPKAPK3, MASTL, MATN2, MCC, MCM10, MCM2, MCM5, MCM7, MCM8, MCUB, MEF2C, MEGF6, MELK, METRNL, MFNG, MFSD1, MGAT4B, MGLL, MGME1, MGP, MICAL2, MICAL3, MID1, MID2, MIPEP, MIS18BP1, MKI67, MLIP, MMAB, MMP10, MMP14, MMP19, MMP24, MMS22L, MND1, MOG, MORN5, MPHOSPH9, MPP1, MPP4, MPST, MR1, MREG, MRTFA, MSC, MSH5, MTBP, MTF2, MTFR2, MTSS1, MVP, MXD3, MXRA5, MXRA7, MXRA8, MYADM, MYB, MYBL2, MYEF2, MYH14, MYH9, MYL6, MYLK, MYLK2, MYO15B, MYO1D, MYO1E, MYOF, MYT1L, MZT1, N4BP3, NAALAD2, NAMPT, NANOS1, NAP1L5, NASP, NCAPD2, NCAPG, NCAPG2, NCAPH, NCBP3, NCOA7, NCR3LG1, NDC80, NDE1, NDEL1, NDN, NDP, NECAB1, NECAB3, NEFL, NEGR1, NEIL3, NEK2, NEK3, NEK5, NEMP1, NES, NEUROD4, NEXN, NFASC, NFATC2, NFKB1, NFKBIA, NGFR, NHSL1, NHSL3, NIBAN1, NINL, NIPAL4, NIPSNAP3A, NKAIN4, NKD1, NKTR, NKX2-1, NKX6-2, NLRC5, NMB, NMNAT2, NMU, NOS1AP, NPAS2, NPB, NPC2, NPPA, NPTX1, NPTX2, NPW, NR0B1, NR3C1, NR3C2, NR4A2, NR4A3, NRCAM, NRGN, NRP1, NRP2, NRXN1, NSD2, NSG2, NT5DC3, NTM, NTRK2, NUDT1, NUDT13, NUDT6, NUDT7, NUF2, NUMBL, NUP107, NUP210, NUPR1, NUSAP1, OAF, OAS1, OAS3, OASL, ODC1, OGDHL, OIP5, OLFML2A, OLFML2B, OMG, OPTN, ORC1, ORC6, OSBPL3, OTUD1, P2RX7, P3H2, P4HA2, P4HA3, PABIR2, PABIR3, PACRG, PACS1, PADI2, PALLD, PALM2AKAP2, PAM, PAMR1, PAPPA2, PAQR6, PAQR9, PARM1, PARP10, PARP9, PARPBP, PASK, PATJ, PAX5, PBK, PCDH19, PCDH20, PCDH7, PCDHA11, PCDHGB4, PCDHGC5, PCLAF, PCNA, PCOLCE, PCSK2, PCSK5, PDCD1LG2, PDE1C, PDE7A, PDE8A, PDE8B, PDGFA, PDLIM1, PDLIM4, PDPN, PEPD, PFKFB3, PGCKA1, PGGHG, PGM2L1, PHF19, PIERCE1, PIEZO1, PIF1, PIGH, PIK3AP1, PIK3CD, PIMREG, PINK1, PITPNA, PITPNM3, PKMYT1, PKN3, PLAAT3, PLAAT4, PLAU, PLCH2, PLEC, PLEKHA4, PLEKHG1, PLEKHG4B, PLEKHM1, PLEKHM3, PLK1, PLK4, PLP2, PLPP1, PLS1, PLS3, PLSCR1, PLTP, PLXDC1, PLXDC2, PLXNA2, PLXNA4, PLXND1, PMEPA1, PMFBP1, PMP2, PMP22, PMS1, POC1A, POLA2, POLD1, POLD3, POLE, POLE2, POLQ, POLR3G, POPDC1, POU3F4, PPAT, PPFIA2, PPFIA4, PPIC, PPIE, PPIL3, PPL, PPM1H, PPP1R3B, PPP1R42, PPP2R3A, PPWD1, PRC1, PRDM1, PRDX6, PREX1, PRICKLE1, PRICKLE2, PRIM1, PRIM2, PRKCB, PRKCE, PRKCG, PRNP, PROCA1, PROCR, PRR11, PRR16, PRRG1, PRRX1, PRSS23, PRSS35, PRUNE2, PRXL2C, PSEN2, PSMB9, PSMC3IP, PSORS1C1, PTBP2, PTGES, PTGR2, PTGS2, PTHLH, PTP4A3, PTPN14, PTPN3, PTPRE, PTTG1, PUS10, QSOX2, RAB11FIP1, RAB11FIP5, RAB22A, RAB27B, RAB29, RAB30, RAB32, RAB33B, RAB36, RAB3IL1, RAB6B, RABGAP1L, RACGAP1, RAD51, RAD51AP1, RAD51AP2, RAD54L, RAP1GAP2, RAPGEF1, RASD2, RASEF, RASGEF1A, RASL10A, RASL12, RASSF3, RASSF7, RBBP8, RBM20, RBM24, RBM47, RBMS1, RBMX, RBP1, RBPMS, RCAN1, RDH10, RDM1, RECQL4, REEP4, REEP5, RELB, RELT, RET, RETREG2, RFC3, RFC4, RFC5, RFTN1, RGS4, RHBDD2, RHBG, RHOBTB1, RHOC, RHOG, RHOQ, RIGI, RIN1, RIPOR2, RLBP1, RMI2, RNASEH2A, RNF11, RNF19A, RNF216, RNFT2, ROBO3, ROPN1L, ROR1, RORA, RPA3, RPE65, RPRM, RRAGC, RRAGD, RRAS, RRAS2, RRM1, RRM2, RSPH3, RSU1, RTKN2, RTN1, RTTN, RUMY1, RUMY2, RUMY3, RUMY4, RUNX1, RYR1, S100A10, S100A11, S100A13, S100A16, S100A3, S100A6, S1PR3, SAAL1, SACK1D, SAMD15, SAMD4A, SAMD9, SAMD9L, SAPCD1, SAPCD2, SASS6, SBDS, SBF2, SCARA3, SCML1, SCML4, SCN2A, SCN4B, SCN7A, SCO2, SDC4, SDCBP2, SDHAF4, SDK1, SEC14L2, SECTM1, SEMA7A, SENP7, SERINC1, SERINC3, SERINC5, SERPINB8, SERPINI1, SERTAD1, SEZ6L, SEZ6L2, SFPQ, SFXN3, SFXN5, SGCD, SGMS2, SGO1, SGO2, SH3BP1, SH3BP5, SH3GLB1, SH3RF3, SHCBP1, SHMT1, SHROOM2, SIAH3, SIK2, SINHCAF, SKA1, SKA2, SKA3, SKP2, SLC13A5, SLC14A2, SLC15A2, SLC15A3, SLC16A12, SLC16A14, SLC16A4, SLC1A2, SLC22A4, SLC24A2, SLC25A18, SLC25A20, SLC25A40, SLC26A7, SLC27A6, SLC2A8, SLC30A3, SLC34A2, SLC35F6, SLC35G1, SLC35G2, SLC37A4, SLC38A12, SLC38A7, SLC41A2, SLC44A3, SLC45A3, SLC4A10, SLC4A7, SLC61A1, SLC66A3, SLC68A1, SLC6A12, SLC7A11, SLC7A14, SLC7A3, SLC9A5, SLCO3A1, SLCO4A1, SLIT2, SLIT3, SLN, SMC2, SMC4, SMTN, SNCA, SNRNP48, SNRPA, SNTA1, SNX10, SNX18, SNX29, SOCS1, SOD3, SORBS1, SOX18, SP100, SP110, SPAG1, SPAG5, SPARC, SPATA2L, SPATS2L, SPC24, SPC25, SPDL1, SPHK1, SPOCK1, SPON2, SPRN, SPRYD3, SPSB1, SPTAN1, SQLE, SQSTM1, SRCIN1, SRD5A1, SRPX, SRPX2, SRRM1, SSTR1, ST18, ST3GAL6, ST6GALNAC5, ST8SIA4, STAMBPL1, STARD4, STARD5, STARD8, STIL, STMN1, STS, STX11, STX12, STX3, SUMF1, SUSD5, SUV39H1, SUV39H2, SVEP1, SVIL, SVIP, SVOP, SYNC, SYNDIG1, SYNE1, SYNJ1, SYNM, SYNPO, SYNPO2, SYS1, SYT12, SYT14, SYTL2, SYTL5, TAC4, TACC1, TACC3, TAF5, TAFA1, TAGLN, TAGLN2, TAP1, TATDN3, TBC1D3, TBC1D31, TBC1D9, TBX6, TBXA2R, TCERG1, TCF19, TCP11L2, TDRKH, TEDC1, TEDC2, TENM4, TENT5B, TEX15, TEX2, TFEB, TFR2, TGFB1, TGFB2, TGFB3, THBS2, TIA1, TICRR, TIMELESS, TIMP1, TIMP2, TIPE1, TIPE3, TK1, TKFC, TLL2, TLR3, TM6SF2, TMCC3, TMCO4, TMCO6, TMEM108, TMEM109, TMEM115, TMEM127, TMEM132D, TMEM132E, TMEM151A, TMEM154, TMEM178B, TMEM200A, TMEM200C, TMEM250, TMEM256, TMEM43, TMEM47, TMEM65, TMEM97, TMOD1, TMPO, TMSB15A, TMSB4X, TMT1A, TMT1B, TMTC1, TNC, TNFAIP2, TNFRSF12A, TNFRSF1A, TNFSF4, TNN, TNR, TNS1, TNS3, TOB2, TOLLIP, TONSL, TOP2A, TP73, TPBG, TPGS1, TPM1, TPM2, TPST2, TPX2, TRADD, TRAIP, TRIM47, TRIP13, TRIP6, TRMT10A, TROAP, TRPM8, TRPV3, TSHZ3, TSPAN2, TSPAN9, TSPYL2, TTC21B, TTC39B, TTC7A, TTK, TTLL7, TUBA1B, TUBA1C, TUBA4A, TXLNB, TYMP, TYMS, UBA7, UBE2C, UBE2H, UBE2S, UBE2T, UBTD1, UCP2, UHRF1, UNC79, UPF3B, UPP1, USP45, VAMP5, VASN, VAT1L, VAX1, VCL, VIM, VPS13D, VPS18, VRK1, VTCN1, VWC2L, VWCE, WAS, WDFY3, WDHD1, WDR1, WDR62, WDR76, WDR86, WFDC2, WLS, WNT11, WNT5A, WNT9A, WTIP, XKR4, XKR5, XPR1, XRCC2, XRCC3, YAP1, ZBTB18, ZBTB38, ZBTB7C, ZC3H12B, ZDHHC1, ZER1, ZFHX3, ZFPM2, ZGRF1, ZMPSTE24, ZNF101, ZNF106, ZNF157, ZNF300, ZNF331, ZNF367, ZNF404, ZNF519, ZNF695, ZNF714, ZNF717, ZNF724, ZNF726, ZNF730, ZNF732, ZNF738, ZNF775, ZNF790, ZNFX1, ZWILCH, ZWINT, ZYX
Column: JNR-104-e70120-s002.xlsx-Sheet1-All_significant_genes_based_on_the_p-value_0_05_For_the_plots_additional_filter_of_FC_1_5_applied

Paper: PMC13006721
